Paper: PMC10147584
Source: Rummagene, which extracts columns of genes from supplementary tables. Genes are given as human symbols even where the study used another organism, and not in the table's order.

Column: v1.xml-Table_3-Gene
Genes (35): VWF, CFP, THBD, CFH, STAB2, ADAMTS13, CD36, TEK, CLEC10A, MMP9, GZMB, LRP1, C3, C4BPB, C4BPA, ASGR2, CD55, GP9, CFI, CFHR4, CFHR5, CLEC4M, ANGPT1, GP5, CD46, ANGPT2, MSR1, ANGPT4, PRTN3, C5, DGKE, SCARA5, F8, F2, VEGFA

Column: v1.xml-Table_4-Gene
Genes (20): MSR1, F2, CFP, CLEC4M, CFI, ANGPT1, C4BPB, C3, VWF, TEK, LRP1, DGKE, F8, CFHR5, CD36, CD55, STAB2, C5, MMP9, SCARA5
